Paper: PMC10713411
Source: Rummagene, which extracts columns of genes from supplementary tables. Genes are given as human symbols even where the study used another organism, and not in the table's order.

Column: aging-15-205237-s006.xlsx-Sheet1-Unnamed_1
Caption: KEGG pathways are depicted (Figure 7B and Supplementary Figure 4B–4D, detailed in Supplementary Tables 2–**5**)
Genes (8): ATP6V0A4, ATP6V1C2, DCN, MT1G, MYH14, PROM2, TRIB3, UCHL1

Column: aging-15-205237-s005.xlsx-Sheet1-Unnamed_1
Genes (9): ATP6V0A4, ATP6V1C2, DCN, MT1G, MYH14, NTRK2, PROM2, TRIB3, UCHL1

Column: aging-15-205237-s004.xlsx-Sheet1-Unnamed_1
Genes (7): ATP6V0A4, ATP6V1C2, DCN, NTRK2, PROM2, TRIB3, UCHL1

Column: aging-15-205237-s003.xlsx-Sheet1-Unnamed_1
Caption: terms and KEGG pathways are depicted (Figure 7B and Supplementary Figure 4B–4D, detailed in **Supplementary Tables 2**)
Genes (8): ATP6V0A4, ATP6V1C2, DCN, MYH14, NTRK2, PROM2, TRIB3, UCHL1

Column: aging-15-205237-s002.xlsx-Sheet1-Supplementary_Table_1_The_list_of_genes_related_to_PCD
Caption: anoikis, cuproptosis, entotic cell death, netotic cell death, and lysosome-dependent cell death (shown in **Supplementary Table 1**)
Genes (567): AATF, ABL1, ACAA2, ACKR3, ACVR1, ACVR1B, ADORA1, AEN, AGT, AGTR2, AIFM1, AKT1, ANXA6, APAF1, APPL1, AR, ARHGEF2, ARL6IP5, ARMC10, ARRB2, ASAH2, ATF3, ATF4, ATM, ATP2A1, ATP2A3, ATP5IF1, AVP, BAD, BAG3, BAG5, BAG6, BAK1, BAX, BBC3, BCAP31, BCL10, BCL2, BCL2A1, BCL2L1, BCL2L10, BCL2L11, BCL2L12, BCL2L14, BCL2L2, BCL3, BCLAF1, BDKRB2, BDNF, BECN1, BID, BIK, BIRC6, BLOC1S2, BMF, BMP4, BMP5, BMPR1B, BNIP3, BNIP3L, BOK, BRCA1, BRCA2, BRSK2, BTK, CAAP1, CASP1, CASP10, CASP12, CASP2, CASP3, CASP4, CASP5, CASP8, CASP8AP2, CASP9, CAV1, CCAR2, CCK, CD14, CD24, CD27, CD28, CD38, CD3E, CD44, CD5, CD70, CD74, CDIP1, CDKN1A, CDKN2D, CEBPB, CFLAR, CHAC1, CHCHD10, CHEK2, CIB1, CIDEB, CLU, COA8, COL2A1, CRADD, CREB3, CREB3L1, CRH, CRIP1, CSF2, CSNK2A1, CSNK2A2, CTH, CTNNA1, CTSC, CTTN, CUL1, CUL2, CUL3, CUL4A, CUL5, CX3CL1, CX3CR1, CXCL12, CYLD, CYP1B1, DAB2IP, DAP, DAP3, DAPK1, DAPK2, DAPK3, DAPL1, DAXX, DBH, DCC, DDIAS, DDIT3, DDIT4, DDX3X, DDX47, DDX5, DEDD, DEDD2, DELE1, DEPTOR, DIABLO, DIDO1, DNAJA1, DNAJC10, DNM1L, DPF2, DYRK2, E2F1, E2F2, EDA2R, EIF2AK3, ELL3, ENO1, EP300, EPHA2, EPO, ERBB3, ERCC6, ERN1, ERN2, ERO1A, ERP29, EYA1, EYA2, EYA3, EYA4, FADD, FAF1, FAIM, FAIM2, FAM162A, FAS, FASLG, FASTK, FBH1, FBXW7, FEM1B, FGA, FGB, FGF10, FGFR1, FGFR3, FGG, FHIT, FIGNL1, FIS1, FNIP2, FSTL1, FXN, FYN, FZD9, G0S2, GABARAP, GATA1, GATA4, GCLM, GDNF, GFRAL, GGCT, GHITM, GNAI2, GNAI3, GPER1, GPX1, GRINA, GSDME, GSK3A, GSK3B, GSKIP, GSTP1, GZMB, HDAC1, HERPUD1, HGF, HIC1, HIF1A, HINT1, HIP1, HIP1R, HIPK1, HIPK2, HMGB2, HMOX1, HNRNPK, HRAS, HRK, HSPA1A, HSPA1B, HSPB1, HTRA2, HTT, HYAL2, HYOU1, ICAM1, IFI16, IFI27, IFI27L1, IFI6, IFNB1, IFNG, IGF1, IKBKE, IL12A, IL19, IL1A, IL1B, IL2, IL20RA, IL33, IL4, IL6R, IL7, INCA1, ING2, ING5, INHBA, INHBB, INS, ITGA6, ITGAM, ITGAV, ITM2C, ITPR1, ITPRIP, IVNS1ABP, JAK2, JMY, JUN, KDM1A, KITLG, KRT18, KRT8, LCK, LGALS12, LGALS3, LRRK2, LTBR, LY96, MADD, MAEL, MAGEA3, MAP2K5, MAP3K5, MAPK7, MAPK8, MAPK8IP1, MAPK8IP2, MAPK9, MARCHF7, MAZ, MCL1, MDM2, MELK, MFF, MIF, MKNK2, MLH1, MLLT11, MMP9, MNT, MOAP1, MPV17L, MSH2, MSH6, MSX1, MUC1, MUL1, MYBBP1A, NACC2, NANOS3, NBN, NCK1, NCK2, NDUFA13, NDUFS3, NFATC4, NFE2L2, NGF, NGFR, NHERF1, NKX3-1, NLE1, NME5, NMT1, NOC2L, NOG, NOL3, NONO, NOS3, NOX1, NR4A2, NUPR1, OPA1, P2RX4, P2RX7, P4HB, PAK2, PAK5, PARK7, PARP1, PARP2, PAWR, PCGF2, PDCD10, PDCD5, PDCD6, PDIA3, PDK1, PDK2, PDPK1, PDX1, PEA15, PELI3, PERP, PF4, PHIP, PHLDA3, PIAS4, PIDD1, PIH1D1, PIK3R1, PINK1, PLAGL2, PLAUR, PLEKHF1, PLSCR3, PMAIP1, PML, POLB, POU4F1, POU4F2, PPARD, PPIA, PPIF, PPM1F, PPP1CA, PPP1R13B, PPP1R15A, PPP2R1B, PPP3CC, PPP3R1, PRDX2, PRELID1, PRKCA, PRKCD, PRKDC, PRKN, PRKRA, PRODH, PSEN1, PSMD10, PSME3, PTEN, PTGIS, PTH, PTPMT1, PTPN1, PTPN2, PTPRC, PTTG1IP, PYCARD, QARS1, RACK1, RAF1, RB1, RB1CC1, RBCK1, RELA, RET, RFFL, RHOT1, RHOT2, RIPK1, RIPK3, RNF183, RNF186, RNF34, RNF41, RPL11, RPL26, RPS27L, RPS3, RPS6KB1, RPS7, RRP8, RTKN2, RTL10, S100A8, S100A9, SCG2, SCN2A, SCRT2, SELENOK, SELENOS, SENP1, SEPTIN4, SERINC3, SERPINE1, SFN, SFPQ, SFRP1, SFRP2, SGMS1, SGPL1, SGPP1, SH3RF1, SHH, SHISA5, SIAH1, SIAH2, SIRT1, SIVA1, SKIL, SLC25A5, SLC35F6, SMAD3, SNAI1, SNAI2, SNW1, SOD1, SOD2, SORT1, SP100, SRC, SRPX, SST, SSTR3, STK11, STK24, STK25, STK3, STK4, STRADB, STX4, STYXL1, SYVN1, TAF9, TAF9B, TCF7L2, TERT, TFDP1, TFDP2, TFPT, TGFB1, TGFB2, TGFBR1, THBS1, TICAM1, TICAM2, TIMM50, TIMP3, TLR3, TLR4, TM2D1, TMBIM1, TMBIM6, TMC8, TMEM102, TMEM109, TMEM117, TMEM14A, TMEM161A, TNF, TNFAIP3, TNFRSF10A, TNFRSF10B, TNFRSF10C, TNFRSF12A, TNFRSF1A, TNFRSF1B, TNFRSF25, TNFSF10, TNFSF12, TOPORS, TP53, TP53BP2, TP63, TP73, TPD52L1, TPT1, TRADD, TRAF1, TRAF2, TRAF7, TRAP1, TRIAP1, TRIB3, TRIM32, TRIM39, TXNDC12, TYROBP, UACA, UBB, UBE2K, UBE4B, UBQLN1, UMOD, UNC5B, URI1, USP28, USP47, VDAC2, VNN1, WDR35, WNT4, WWOX, XBP1, YAP1, YBX3, YWHAB, YWHAE, YWHAG, YWHAH, YWHAQ, YWHAZ, ZC3HC1, ZDHHC3, ZMYND11, ZNF205, ZNF385A, ZNF385B, ZNF622, ZSWIM2

Column: aging-15-205237-s002.xlsx-Sheet1-Unnamed_1
Caption: anoikis, cuproptosis, entotic cell death, netotic cell death, and lysosome-dependent cell death (shown in **Supplementary Table 1**)
Genes (51): AIM2, BAK1, BAX, CASP1, CASP3, CASP4, CASP5, CASP6, CASP8, CASP9, CHMP2A, CHMP2B, CHMP3, CHMP4A, CHMP4B, CHMP4C, CHMP6, CHMP7, CYCS, ELANE, GPX4, GSDMA, GSDMB, GSDMC, GSDMD, GSDME, GZMB, HMGB1, IL18, IL1A, IL1B, IL6, IRF1, IRF2, NLRC4, NLRP1, NLRP2, NLRP3, NLRP6, NLRP7, NOD1, NOD2, PJVK, PLCG1, PRKACA, PYCARD, SCAF11, TIRAP, TNF, TP53, TP63

Column: aging-15-205237-s002.xlsx-Sheet1-Unnamed_2
Caption: anoikis, cuproptosis, entotic cell death, netotic cell death, and lysosome-dependent cell death (shown in **Supplementary Table 1**)
Genes (87): ABCC1, ACACA, ACO1, ACSF2, ACSL1, ACSL3, ACSL4, ACSL5, ACSL6, AIFM2, AKR1C1, AKR1C2, AKR1C3, ALOX12, ALOX15, ALOX5, ATG5, ATG7, ATP5MC3, BACH1, CARS1, CBS, CD44, CHAC1, CISD1, CP, CRYAB, CS, CYBB, DPP4, EMC2, FADS2, FANCD2, FDFT1, FTH1, FTL, FTMT, G6PD, GCLC, GCLM, GLS2, GOT1, GPX4, GSS, HMGCR, HMOX1, HSBP1, HSPB1, IREB2, KEAP1, LPCAT3, MAP1LC3A, MAP1LC3B, MAP1LC3C, MT1G, NCOA4, NFE2L2, NFS1, NOX1, NQO1, OTUB1, PCBP1, PCBP2, PEBP1, PGD, PHKG2, PRNP, PROM2, PTGS2, RPL8, SAT1, SAT2, SLC11A2, SLC1A5, SLC39A14, SLC39A8, SLC3A2, SLC40A1, SLC7A11, SQLE, STEAP3, TF, TFRC, TP53, VDAC2, VDAC3, ZEB1

Column: aging-15-205237-s002.xlsx-Sheet1-Unnamed_3
Caption: anoikis, cuproptosis, entotic cell death, netotic cell death, and lysosome-dependent cell death (shown in **Supplementary Table 1**)
Genes (363): ABL1, ABL2, ACER2, ADRA1A, ADRB2, AKT1, AMBRA1, ATF6, ATG101, ATG13, ATG14, ATG2A, ATG2B, ATG5, ATG7, ATM, ATP13A2, ATP6V0A1, ATP6V0A2, ATP6V0B, ATP6V0C, ATP6V0D1, ATP6V0D2, ATP6V0E1, ATP6V0E2, ATP6V1A, ATP6V1B1, ATP6V1B2, ATP6V1C1, ATP6V1C2, ATP6V1D, ATP6V1E1, ATP6V1G1, ATP6V1G2, ATP6V1H, AUP1, BAD, BAG3, BCL2, BCL2L11, BECN1, BMF, BNIP3, BNIP3L, BOK, C9orf72, CALCOCO2, CAMKK2, CAPN1, CAPNS1, CASP1, CASP3, CDC37, CDK5, CDK5R1, CHMP4A, CHMP4B, CISD2, CLEC16A, CLN3, CLU, CPTP, CSNK2A2, CTSA, CTTN, DAP, DAPK1, DAPK2, DAPK3, DAPL1, DCN, DDIT3, DDRGK1, DEPDC5, DEPP1, DHRSX, DNM1L, DRAM1, DRAM2, EEF1A1, EEF1A2, EIF2AK4, EIF4G1, EIF4G2, ELAPOR1, EP300, EPM2A, ERCC4, ERN1, EXOC1, EXOC4, EXOC7, EXOC8, FBXL2, FBXO7, FBXW7, FEZ1, FEZ2, FLCN, FOXK1, FOXK2, FOXO1, FOXO3, FTH1, FTL, FYCO1, FZD5, GAPDH, GATA4, GBA1, GFAP, GNAI3, GOLGA2, GPR137, GPR137B, GPSM1, GSK3A, GSK3B, HAX1, HDAC6, HERC1, HGF, HIF1A, HMGB1, HMOX1, HSP90AA1, HSPA8, HSPB1, HSPB8, HTR2B, HTRA2, HTT, HUWE1, IFI16, IFNG, IKBKG, IL10, IL4, IRGM, ITPR1, KAT5, KAT8, KDM4A, KDR, KEAP1, KIF25, KLHL22, KLHL3, LACRT, LAMP1, LAMP2, LAMP3, LAMTOR1, LAMTOR2, LAMTOR3, LAMTOR4, LAMTOR5, LARP1, LEP, LEPR, LGALS8, LRRK2, LRSAM1, LZTS1, MAP1LC3A, MAP1LC3B, MAP1LC3C, MAP3K7, MAPK15, MAPK3, MAPK8, MAPT, MCL1, MEFV, MET, MFN2, MFSD8, MID2, MLST8, MT3, MTCL1, MTCL2, MTCL3, MTDH, MTM1, MTMR3, MTMR4, MTMR8, MTMR9, MTOR, NCOA4, NEDD4, NLRP6, NOD1, NOD2, NPC1, NPRL2, NRBP2, NUPR1, OPTN, ORMDL3, OSBPL7, PAFAH1B2, PARK7, PHB2, PHF23, PIK3C2A, PIK3C3, PIK3CA, PIK3CB, PIK3R2, PIM2, PINK1, PIP4K2A, PIP4K2B, PIP4K2C, PJVK, PLEKHF1, PLK2, PLK3, POLDIP2, PRKAA1, PRKAA2, PRKAB1, PRKAB2, PRKACA, PRKAG1, PRKAG2, PRKAG3, PRKD1, PRKN, PSAP, PTPN22, PYCARD, QSOX1, RAB39B, RAB3GAP1, RAB3GAP2, RAB7A, RAB8A, RALB, RASIP1, RB1CC1, RETREG1, RETREG3, RHEB, RIPK2, RMC1, RNF152, RNF41, RNF5, ROCK1, RPTOR, RRAGA, RRAGB, RRAGC, RRAGD, RUBCN, RUFY4, SCFD1, SCOC, SEC22B, SESN1, SESN2, SESN3, SH3BP4, SH3GLB1, SIRT1, SIRT2, SLC38A9, SMCR8, SMG1, SNCA, SNRNP70, SNX32, SNX5, SNX6, SPTLC1, SPTLC2, SQSTM1, SREBF1, SREBF2, STAT3, STBD1, STING1, STK11, STUB1, SUPT5H, SVIP, SYNPO2, TAB2, TAB3, TBC1D14, TBC1D25, TBK1, TEX264, TFEB, TICAM1, TIGAR, TLK2, TMEM150A, TMEM150B, TMEM150C, TMEM39A, TMEM39B, TMEM59, TOMM7, TP53, TP53INP1, TP53INP2, TPCN1, TPCN2, TREM2, TRIB3, TRIM13, TRIM14, TRIM21, TRIM22, TRIM27, TRIM34, TRIM38, TRIM5, TRIM6, TRIM65, TRIM68, TRIM8, TRIML1, TRIML2, TSC1, TSC2, TSPO, UBA5, UBQLN1, UBQLN2, UBQLN4, UCHL1, UFC1, UFL1, UFM1, ULK1, USP10, USP13, USP30, USP33, USP36, UVRAG, VDAC1, VPS13C, VPS13D, VPS26A, VPS26B, VPS35, WAC, WASHC1, WDFY3, WDR24, WDR41, WDR6, WDR81, WIPI2, ZC3H12A, ZKSCAN3, ZMPSTE24

Column: aging-15-205237-s002.xlsx-Sheet1-Unnamed_4
Caption: anoikis, cuproptosis, entotic cell death, netotic cell death, and lysosome-dependent cell death (shown in **Supplementary Table 1**)
Genes (94): AIFM1, ALOX15, BAX, BCL2, BID, BIRC2, BIRC3, CAMK2B, CAPN1, CAPN2, CASP1, CASP8, CFLAR, CHMP1A, CHMP2A, CHMP2B, CHMP4A, CHMP4B, CHMP4C, CHMP5, CHMP6, CHMP7, CYBB, CYLD, DNM1L, EIF2AK2, FADD, FAF1, FAS, FASLG, FTH1, FTL, GLUD1, GLUD2, HMGB1, HSP90AA1, IFNAR1, IFNAR2, IFNB1, IFNG, IFNGR1, IFNGR2, IL1A, IL1B, IL33, IRF9, JAK1, JAK2, JAK3, MAPK8, MLKL, NLRP3, PARP1, PGAM5, PLA2G4A, PPIA, PPID, PYCARD, RBCK1, RIPK1, RIPK3, RNF31, SHARPIN, SMPD1, SPATA2, SQSTM1, STAT1, STAT2, STAT3, STAT4, STAT5A, STAT5B, STAT6, TICAM1, TLR3, TLR4, TNF, TNFAIP3, TNFRSF10A, TNFRSF10B, TNFRSF1A, TNFSF10, TRADD, TRAF2, TRAF5, TRPM7, TYK2, USP21, VDAC1, VDAC2, VDAC3, VPS4A, XIAP, ZBP1

Column: aging-15-205237-s002.xlsx-Sheet1-Unnamed_5
Caption: anoikis, cuproptosis, entotic cell death, netotic cell death, and lysosome-dependent cell death (shown in **Supplementary Table 1**)
Genes (14): ATP7A, ATP7B, CDKN2A, DLAT, DLD, FDX1, GCSH, GLS, LIAS, LIPT1, MTF1, PDHA1, PDHB, SLC31A1

Column: aging-15-205237-s002.xlsx-Sheet1-Unnamed_6
Caption: anoikis, cuproptosis, entotic cell death, netotic cell death, and lysosome-dependent cell death (shown in **Supplementary Table 1**)
Genes (6): ADPRS, AIFM1, HSPA1A, MIF, OGG1, RNF146

Column: aging-15-205237-s002.xlsx-Sheet1-Unnamed_7
Caption: anoikis, cuproptosis, entotic cell death, netotic cell death, and lysosome-dependent cell death (shown in **Supplementary Table 1**)
Genes (12): ATG5, ATG7, BECN1, CDC42, CDH1, CTNNA1, CYBB, MYH14, RHOA, RNF146, RUBCN, UVRAG

Column: aging-15-205237-s002.xlsx-Sheet1-Unnamed_8
Caption: anoikis, cuproptosis, entotic cell death, netotic cell death, and lysosome-dependent cell death (shown in **Supplementary Table 1**)
Genes (7): CAMP, ELANE, MIA, MMP1, MPO, PADI4, SLC8A1

Column: aging-15-205237-s002.xlsx-Sheet1-Unnamed_9
Caption: anoikis, cuproptosis, entotic cell death, netotic cell death, and lysosome-dependent cell death (shown in **Supplementary Table 1**)
Genes (218): ABCA2, ABCB9, ACP2, ACP5, ADGRE2, AGA, AP1B1, AP1G1, AP1M1, AP1M2, AP1S1, AP1S2, AP1S3, AP3B1, AP3B2, AP3D1, AP3M1, AP3M2, AP3S1, AP3S2, AP4B1, AP4E1, AP4M1, AP4S1, ARF1, ARL8B, ARSA, ARSB, ARSG, ASAH1, ATP10B, ATP13A2, ATP6AP1, ATP6V0A1, ATP6V0A2, ATP6V0A4, ATP6V0B, ATP6V0C, ATP6V0D1, ATP6V0D2, ATP6V1H, BLK, BLOC1S1, BLOC1S2, BORCS5, BORCS6, BTK, CBL, CD164, CD300A, CD63, CD68, CD84, CHGA, CLN3, CLN5, CLNK, CLTA, CLTB, CLTC, CLTCL1, CLU, CPLX2, CTNS, CTSA, CTSB, CTSC, CTSD, CTSE, CTSF, CTSG, CTSH, CTSK, CTSL, CTSO, CTSS, CTSV, CTSW, CTSZ, DEF8, DNASE2, DNASE2B, ENTPD4, FER, FERRY3, FES, FGR, FLCN, FOXF1, FTH1, FTL, FUCA1, GAA, GAB2, GALC, GALNS, GATA2, GBA1, GCC2, GGA1, GGA2, GGA3, GLA, GLB1, GM2A, GNPTAB, GNPTG, GNS, GUSB, HDAC6, HEXA, HEXB, HGS, HGSNAT, HMOX1, HPS6, HSPA8, HYAL1, IDS, IDUA, IGF2R, IL13, IL13RA2, IL4, IL4R, KIF1B, KIT, KXD1, LAMP1, LAMP2, LAMP3, LAMTOR1, LAPTM4A, LAPTM4B, LAPTM5, LAT, LAT2, LGALS9, LGMN, LIPA, LRRK2, LYN, M6PR, MAN2B1, MANBA, MAP1LC3A, MAP6, MCOLN1, MFSD8, MILR1, MRGPRX2, MT3, MYH9, NAGA, NAGLU, NAGPA, NAPSA, NCOA4, NDEL1, NEDD4, NEU1, NPC1, NPC2, NR4A3, PDPK1, PIK3C3, PIK3CD, PIK3CG, PIP4K2A, PIP4K2B, PIP4P1, PLA2G15, PLEKHM1, PLEKHM2, PPT1, PPT2, PSAP, PSAPL1, PTGDR, PTGDS, RAB34, RAB3A, RAB7A, RAC2, RUBCNL, S100A13, SCARB2, SGSH, SLC11A1, SLC11A2, SLC17A5, SMPD1, SNAP23, SNAPIN, SNX16, SNX4, SORL1, SORT1, SPAG9, SPHK2, SQSTM1, STXBP1, STXBP2, SUMF1, SYK, SYTL4, TCIRG1, TFEB, TMEM106B, TPP1, TSLIG3A, UNC13D, VAMP7, VAMP8, VPS33A, VPS33B, VPS4A, ZFYVE16

Column: aging-15-205237-s002.xlsx-Sheet1-Unnamed_10
Caption: anoikis, cuproptosis, entotic cell death, netotic cell death, and lysosome-dependent cell death (shown in **Supplementary Table 1**)
Genes (7): CA9, CHUK, IKBKB, IKBKG, NFKB1, NFKBIA, RELA

Column: aging-15-205237-s002.xlsx-Sheet1-Unnamed_12
Caption: anoikis, cuproptosis, entotic cell death, netotic cell death, and lysosome-dependent cell death (shown in **Supplementary Table 1**)
Genes (35): AKT1, ANKRD13C, BCL2, BMF, BRMS1, CAV1, CEACAM5, CEACAM6, CHEK2, CRYBA1, DAPK2, E2F1, IKBKG, ITGA5, ITGB1, MAP3K7, MCL1, MTOR, MYBBP1A, NOTCH1, NTRK2, PDK4, PIK3CA, PIK3R3, PTK2, PTRH2, SIK1, SNAI2, SRC, STK11, TFDP1, TLE1, TLE5, TSC2, ZNF304
